Paper: PMC9634082
Source: Rummagene, which extracts columns of genes from supplementary tables. Genes are given as human symbols even where the study used another organism, and not in the table's order.

Column: fcell-10-1033223.nxml--Enzyme
Caption: **Table 3**  The mechanism and effect of DUBs on osteogenic differentiation of MSCsUSP4Wnt/β-cateninUSP11USP9xUSP34USP8USP53USP7USP26USP42UCH-L3NF-κBA20OTUB1OTUB2MYSM1
Genes (13): MYSM1 OTUB1 OTUB2 TNFAIP3 UCHL3 USP11 USP26 USP34 USP4 USP42 USP53 USP7 USP8
